Paper: PMC2845480
Source: Rummagene, which extracts columns of genes from supplementary tables. Genes are given as human symbols even where the study used another organism, and not in the table's order.

Column: v1.xml-Table_I-Gene
Genes (6): GAPDH MMP14 MMP15 MMP16 MMP2 MMP9
